Paper: PMC7524730
Source: Rummagene, which extracts columns of genes from supplementary tables. Genes are given as human symbols even where the study used another organism, and not in the table's order.

Column: 41392_2020_249_MOESM1_ESM.docx-0-Name
Caption: in total, were identified, including R309, R507, and R541 (Fig. 2d and Supplementary Fig. S**2a**)  Supplementary Materials
Genes (10): LGR5 CD24 CD44 POU5F1 MYC CXCR4 KLF4 ABCG2 LGR6 ALDH1A1
